Gene lists read by software from the paper's tables and supplementary files (Rummagene). Names were converted to human gene symbols, whatever the organism studied; row order is not kept.

Genes (5): IL4, IL10, IL17A, IL6, TNF
Column: 13104_2021_Article_5507.nxml--Cytokine
Caption: Cytokine levels in plasma from nerve-intact, tumor-bearing mice was marginal or absent (Table **2**)  Plasmatic cytokines levelsIL-4IL-6IFN-gTNFIL-10IL-17A

Paper: PMC7945299
